Gene lists read by software from the paper's tables and supplementary files (Rummagene). Names were converted to human gene symbols, whatever the organism studied; row order is not kept.

Genes (5): ALDOA, ANXA2, FASN, HNRNPA2B1, IGFBP3
Column: 41598_2025_28773_MOESM1_ESM.pdf-2-KIF11; 41598_2025_28773_MOESM1_ESM.pdf-15-KIF11

Genes (27): ADAM33, ADM, CCBE1, CCL21, CCR7, CCR8, CXCR5, DDX3X, DNMT3A, EPHB4, ESRP1, FABP5, FBXL7, FOXC1, GATA6, GJC2, HMGB1, HNRNPA2B1, ITGA9, KIF11, LYVE1, PIEZO1, PROX1, PTPN14, QKI, SRSF1, UPK1B
Column: 41598_2025_28773_MOESM1_ESM.pdf-6-Gene_ID

Genes (28): ADAMTS3, ALDOA, ANXA1, ANXA2, ANXA5, APC, CXCL12, CXCR2, CXCR3, ESRP2, FAT4, FLT4, GATA2, GDF15, IGF1, IGFBP3, IL7, IMPDH2, LAMC2, PTBP1, RBFOX2, SNAI1, SOX18, TIMP1, TIMP3, TWIST1, VEGFC, VEGFD
Column: 41598_2025_28773_MOESM1_ESM.pdf-7-CXCR4

Genes (22): ADAM12, ADAM15, ADAM9, ANGPT2, CALCRL, CCL1, EIF4G1, EZR, FASN, FOXC2, HGF, IGF2, MMP1, PDGFB, PDPN, SMARCE1, SNAI2, SOX3, SPHK1, STAT3, TIMP2, ZEB1
Column: 41598_2025_28773_MOESM1_ESM.pdf-8-IMP3

Genes (7): ALDOA, ANXA2, GAPDH, GOLGA2, HNRNPA2B1, IGFBP3, KIF11
Column: 41598_2025_28773_MOESM1_ESM.pdf-10-Unnamed_0

Paper: PMC12749199
